Gene lists read by software from the paper's tables and supplementary files (Rummagene). Names were converted to human gene symbols, whatever the organism studied; row order is not kept.

Genes (7): DLAT, EML3, EZR, FLNA, GRB7, LMNA, PABPC1
Column: 42003_2020_1305_MOESM3_ESM.xlsx-Supplementary_Data_1-Unnamed_1; 42003_2020_Article_1305.nxml--Antigens
Caption: Sequencing reads from an Ion PGM system were trimmed using Trimmomatic**5**  Supplementary Data 1-7

Genes (285): ABCA7, ABHD17A, ACAP3, ADGRL1, AGAP3, AGER, AKT1, ALDH16A1, AMDHD1, AMDHD2, ANKMY1, ANKRD13D, ARHGAP33, ARHGEF1, ARHGEF17, ARID1A, ARVCF, ASPHD1, ATAD3A, B4GALNT4, B4GALT2, BAIAP3, BARX1, BCL7C, BRAT1, BSCL2, BTBD2, C12orf75, C19orf47, C1QL1, C21orf58, CAD, CAPN10, CAPN15, CATSPERG, CCDC200, CCDC57, CDC42BPG, CENPB, CEP131, CFAP119, CHID1, CHTF18, CIC, COL7A1, COMTD1, CORO7, COX6B2, CPSF1, CPT1B, CPTP, CRACR2B, CROCC, CRYBG2, CSAD, CTU2, CUEDC1, CYB561, D2HGDH, DCAF15, DECR2, DMPK, DMWD, DNASE1, DNHD1, DOT1L, DPP7, DUS1L, DVL2, ELFN2, EME2, EPN1, EPS8L2, FAAP20, FAM174C, FAM178B, FAM193B, FAM20C, FAM3A, FAM78A, FANCA, FBXL19, FHIP2B, FHOD1, FZR1, GABBR1, GALNT9, GDF11, GET4, GTPBP6, GUK1, H2AB1, H2AX, HDAC10, HDAC7, HELZ2, HES6, HOXB6, HRAS, ICAM5, IFITM2, IGFBP6, IGFLR1, IL4R, IQCN, IRAK1, IRF3, IRF7, JOSD2, KIF18B, KIF1C, KIFC2, KIFC3, KLHL17, KMT5C, KRABD3, KRT13, KRT14, KRT5, KRT6A, LAMA5, LAMTOR4, LENG8, LGALS1, LIN7B, LRP1, LRP3, LRRN2, LSP1, LTBP4, MACROD1, MAFK, MAP2K2, MAP3K10, MAP3K11, MAP3K4, MAPK15, MAPK8IP3, MAZ, MBD3, MCOLN1, MED16, METRN, MEX3D, MGLL, MICALL2, MMP17, MNMIP1, MPND, MROH1, MS4A4E, MTCL2, MUS81, MVD, MXD3, MXRA8, MYBL2, MYO15B, MYO1F, MYO9B, MZF1, MZT2A, MZT2B, NAPRT, NAT14, NBEAL2, NDUFAF8, NICOL1, NME4, NNAT, NPIPB12, NRBP2, NRGN, NUTM2G, OBSCN, OCEL1, OPLAH, PABIR3, PABPC1L, PAXX, PCSK6, PEX11G, PEX16, PGAP3, PIDD1, PIGL, PILRB, PKD1, PKMYT1, PKN3, PKP3, PLEKHA4, PLEKHG4, PNKP, POLD1, POLM, PPDPF, PPP1R12C, PPP1R14B, PPP2R3B, PRKD2, PRR12, PSRC1, PTDSS2, PTMS, RAB11FIP3, RAI1, RALGDS, RFLNA, RGL2, RHBDF1, RHPN1, RNASE10, RNF207, RNPEPL1, RPS19, RPS28, RTEL1, SARS2, SELENOO, SEMA4D, SGSM2, SGSM3, SHKBP1, SIGIRR, SLC12A5, SLC25A1, SLC25A10, SLC25A22, SLC29A4, SLC43A2, SLC6A8, SPAG4, SPATC1L, SPON2, SPPL2B, SPSB2, SRRM3, SRRT, SSH3, STK11IP, SVIP, TAF1C, TARS2, TBC1D3B, TCF3, TCIRG1, TECPR1, TEDC1, TELO2, TFPT, TKFC, TMEM175, TMEM184A, TMEM187, TMEM63A, TMUB1, TNNT3, TOGARAM2, TOR2A, TRAF2, TRAPPC5, TRIM3, TRPM4, TSSC4, TTYH3, TYK2, UAP1L1, UBALD2, UNC13D, UPK3BL1, VCX, VPS9D1, WDR90, WNK2, YBX1, YDJC, YPEL3, ZDHHC11, ZFYVE28, ZNF219, ZNF276, ZNF414, ZNF746, ZSWIM9
Column: 42003_2020_1305_MOESM3_ESM.xlsx-Supplementary_Data_6-Supplementary_Data_6_FAK-RIP-enriched_RNAs_more_than_five-fold_enrichment_compared_to_control_log10_value
Caption: Sequencing reads from an Ion PGM system were trimmed using Trimmomatic**5**  Supplementary Data 1-7

Paper: PMC7567837
